Paper: PMC8758949 (part 1 of 2)
Source: Rummagene, which extracts columns of genes from supplementary tables. Genes are given as human symbols even where the study used another organism, and not in the table's order.

Column: mmc2.xlsx-Figure_3-Unnamed_5
Caption: compared with APOE3 (Figure 3A). Leading-edge proteins for the analyzed pathways are listed in **Table S1**  Table S1. NES and leading-edge proteins of analyzed pathways
Genes (5): ACSL3, DKK3, ETFB, GCDH, LDLR

Column: mmc2.xlsx-Figure_3-Unnamed_6
Caption: compared with APOE3 (Figure 3A). Leading-edge proteins for the analyzed pathways are listed in **Table S1**  Table S1. NES and leading-edge proteins of analyzed pathways
Genes (8): ACACA, BAX, DEGS1, ECI1, FAS, GCDH, LDLR, PRG4

Column: mmc2.xlsx-Figure_3-Unnamed_7
Caption: compared with APOE3 (Figure 3A). Leading-edge proteins for the analyzed pathways are listed in **Table S1**  Table S1. NES and leading-edge proteins of analyzed pathways
Genes (10): ACACA, ACSL3, AKT2, APOD, ECI1, ETFA, FAS, HEXA, IDI1, PRG4

Column: mmc2.xlsx-Figure_3-Unnamed_8
Caption: compared with APOE3 (Figure 3A). Leading-edge proteins for the analyzed pathways are listed in **Table S1**  Table S1. NES and leading-edge proteins of analyzed pathways
Genes (10): ACACA, ACAT1, ACSL3, AKT2, APOD, FAS, HACD3, IDI1, PRG4, SMPD1

Column: mmc2.xlsx-Figure_3-Unnamed_9
Caption: compared with APOE3 (Figure 3A). Leading-edge proteins for the analyzed pathways are listed in **Table S1**  Table S1. NES and leading-edge proteins of analyzed pathways
Genes (13): ACACA, ACAT1, AKT2, ASAH1, CDK4, DHCR7, FAS, HADHA, HEXB, IDI1, PDPR, PPT1, SCP2

Column: mmc2.xlsx-Figure_3-Unnamed_11
Caption: compared with APOE3 (Figure 3A). Leading-edge proteins for the analyzed pathways are listed in **Table S1**  Table S1. NES and leading-edge proteins of analyzed pathways
Genes (11): ACACA, ACADM, BAX, CDK4, DHCR7, EBP, ETFA, FAS, FDPS, HADHA, HEXB

Column: mmc2.xlsx-Figure_3-Unnamed_12
Caption: compared with APOE3 (Figure 3A). Leading-edge proteins for the analyzed pathways are listed in **Table S1**  Table S1. NES and leading-edge proteins of analyzed pathways
Genes (13): ABCD3, ACACA, ACAT1, ACLY, AGK, CDK4, EBP, HACD3, HEXB, LDLR, NPC2, RACK1, SCP2

Column: mmc2.xlsx-Figure_3-Unnamed_13
Caption: compared with APOE3 (Figure 3A). Leading-edge proteins for the analyzed pathways are listed in **Table S1**  Table S1. NES and leading-edge proteins of analyzed pathways
Genes (15): ACACA, ACAT1, ARF1, ASAH1, CAV1, DEGS1, DHCR7, EBP, ETFA, FDPS, G6PD, HACL2, HEXB, LDLR, SCP2

Column: mmc2.xlsx-Figure_3-Unnamed_14
Caption: compared with APOE3 (Figure 3A). Leading-edge proteins for the analyzed pathways are listed in **Table S1**  Table S1. NES and leading-edge proteins of analyzed pathways
Genes (15): ACACA, ACAT1, ACLY, BAX, CDK4, CERS2, COMT, DHCR7, ECH1, ETFA, FDPS, IVD, LDLR, PRG4, RACK1

Column: mmc2.xlsx-Figure_3-Unnamed_15
Caption: compared with APOE3 (Figure 3A). Leading-edge proteins for the analyzed pathways are listed in **Table S1**  Table S1. NES and leading-edge proteins of analyzed pathways
Genes (13): ACLY, CPT2, DECR1, DHCR7, ECH1, ECI2, HADHA, HEXA, LDLR, LRP1, PPP2R1A, PRG4, SCP2

Column: mmc2.xlsx-Figure_3-Unnamed_16
Caption: compared with APOE3 (Figure 3A). Leading-edge proteins for the analyzed pathways are listed in **Table S1**  Table S1. NES and leading-edge proteins of analyzed pathways
Genes (12): ABCD2, ACADM, ACLY, ACSS2, AKT2, CPT2, ECI2, FDPS, G6PD, HEXA, IVD, LRP1

Column: mmc2.xlsx-Figure_3-Unnamed_17
Caption: compared with APOE3 (Figure 3A). Leading-edge proteins for the analyzed pathways are listed in **Table S1**  Table S1. NES and leading-edge proteins of analyzed pathways
Genes (14): ABCD2, ABCD3, ACADM, DECR1, DHCR7, ECI2, ETFB, FDPS, HADHA, IVD, LDLR, LRP1, RAB4A, SMPD1

Column: mmc2.xlsx-Figure_3-Unnamed_18
Caption: compared with APOE3 (Figure 3A). Leading-edge proteins for the analyzed pathways are listed in **Table S1**  Table S1. NES and leading-edge proteins of analyzed pathways
Genes (10): ABCD3, ACSL4, AKT2, DHCR7, ETFB, FDPS, G6PD, GCDH, LDLR, SMPD1

Column: mmc2.xlsx-Figure_3-Unnamed_19
Caption: compared with APOE3 (Figure 3A). Leading-edge proteins for the analyzed pathways are listed in **Table S1**  Table S1. NES and leading-edge proteins of analyzed pathways
Genes (8): ACLY, CDK4, COMT, DHCR7, ECI2, G6PD, LRP1, PRG4

Column: mmc2.xlsx-Figure_3-Unnamed_20
Caption: compared with APOE3 (Figure 3A). Leading-edge proteins for the analyzed pathways are listed in **Table S1**  Table S1. NES and leading-edge proteins of analyzed pathways
Genes (5): ABCD2, ASAH1, DHCR7, GCDH, LDLR

Column: mmc2.xlsx-Figure_3-Unnamed_21
Caption: compared with APOE3 (Figure 3A). Leading-edge proteins for the analyzed pathways are listed in **Table S1**  Table S1. NES and leading-edge proteins of analyzed pathways
Genes (5): ABCD2, ECI2, G6PD, HEXA, PRG4

Column: mmc2.xlsx-Figure_4-Unnamed_7
Caption: compared with APOE3 (Figure 3A). Leading-edge proteins for the analyzed pathways are listed in **Table S1**  Table S1. NES and leading-edge proteins of analyzed pathways
Genes (9): ACTN2, ACTN4, ARF1, ATP6V1D, G6PD, MYLK, PML, STK39, TGM2

Column: mmc2.xlsx-Figure_4-Unnamed_8
Caption: compared with APOE3 (Figure 3A). Leading-edge proteins for the analyzed pathways are listed in **Table S1**  Table S1. NES and leading-edge proteins of analyzed pathways
Genes (9): ACTN2, ACTN4, ANXA6, ARF1, ATP6V1D, COX5B, MIF, PML, STK39

Column: mmc2.xlsx-Figure_4-Unnamed_9
Caption: compared with APOE3 (Figure 3A). Leading-edge proteins for the analyzed pathways are listed in **Table S1**  Table S1. NES and leading-edge proteins of analyzed pathways
Genes (12): ACTN2, ACTN4, ANK2, ANXA2, ANXA6, ARF1, ATP6V0A1, ATP6V1D, COX5B, HMGB1, MYLK, VAMP7

Column: mmc2.xlsx-Figure_4-Unnamed_10
Caption: compared with APOE3 (Figure 3A). Leading-edge proteins for the analyzed pathways are listed in **Table S1**  Table S1. NES and leading-edge proteins of analyzed pathways
Genes (12): ACTN4, ANK2, ANXA2, ANXA6, ATP5PD, COX5B, DNM2, FLNA, LETM1, MYLK, STK39, TGM2

Column: mmc2.xlsx-Figure_4-Unnamed_11
Caption: compared with APOE3 (Figure 3A). Leading-edge proteins for the analyzed pathways are listed in **Table S1**  Table S1. NES and leading-edge proteins of analyzed pathways
Genes (9): ANXA2, ARF1, ATP5MG, ATP6V1D, COX5B, DNM2, LETM1, STIM1, STK39

Column: mmc2.xlsx-Figure_4-Unnamed_12
Caption: compared with APOE3 (Figure 3A). Leading-edge proteins for the analyzed pathways are listed in **Table S1**  Table S1. NES and leading-edge proteins of analyzed pathways
Genes (11): ACTN2, ACTN4, ANXA6, ARF1, ATP5PD, BAX, CAND1, DNM2, GSTM2, LETM1, OPA1

Column: mmc2.xlsx-Figure_4-Unnamed_13
Caption: compared with APOE3 (Figure 3A). Leading-edge proteins for the analyzed pathways are listed in **Table S1**  Table S1. NES and leading-edge proteins of analyzed pathways
Genes (9): ACTN2, ANXA6, ATP6V1D, COX5B, ERO1A, LETM1, OPA1, STK39, TSPO

Column: mmc2.xlsx-Figure_4-Unnamed_14
Caption: compared with APOE3 (Figure 3A). Leading-edge proteins for the analyzed pathways are listed in **Table S1**  Table S1. NES and leading-edge proteins of analyzed pathways
Genes (8): ATP5PD, ATP5PF, ERO1A, FHL1, LETM1, PHB1, PHB2, TSPO

Column: mmc2.xlsx-Figure_4-Unnamed_15
Caption: compared with APOE3 (Figure 3A). Leading-edge proteins for the analyzed pathways are listed in **Table S1**  Table S1. NES and leading-edge proteins of analyzed pathways
Genes (12): ACTN2, ACTN4, ANXA2, ASPH, ATP6V1D, CUL5, FLNA, KCNH5, OPA1, PHB1, SLC30A9, TSPO

Column: mmc2.xlsx-Figure_4-Unnamed_17
Caption: compared with APOE3 (Figure 3A). Leading-edge proteins for the analyzed pathways are listed in **Table S1**  Table S1. NES and leading-edge proteins of analyzed pathways
Genes (9): ACTN4, ASPH, ATP5MG, CALM3, CUL5, ERO1A, LETM1, LRP1, STIM1

Column: mmc2.xlsx-Figure_4-Unnamed_19
Caption: compared with APOE3 (Figure 3A). Leading-edge proteins for the analyzed pathways are listed in **Table S1**  Table S1. NES and leading-edge proteins of analyzed pathways
Genes (10): ATP5PD, BAX, BCAP31, CLIC4, CUL5, FLNA, KCNH5, PHB1, PHB2, STIM1

Column: mmc2.xlsx-Figure_4-Unnamed_20
Caption: compared with APOE3 (Figure 3A). Leading-edge proteins for the analyzed pathways are listed in **Table S1**  Table S1. NES and leading-edge proteins of analyzed pathways
Genes (9): ATP5PD, BAX, CAND1, CMC2, DLG1, FMR1, STIM1, VAMP7, WDR1

Column: mmc2.xlsx-Figure_4-Unnamed_22
Caption: compared with APOE3 (Figure 3A). Leading-edge proteins for the analyzed pathways are listed in **Table S1**  Table S1. NES and leading-edge proteins of analyzed pathways
Genes (8): ATP5PF, ATP6V1D, CLIC4, DLG1, ERO1A, FLNA, SLC30A9, STIM1

Column: mmc2.xlsx-Figure_4-Unnamed_25
Caption: compared with APOE3 (Figure 3A). Leading-edge proteins for the analyzed pathways are listed in **Table S1**  Table S1. NES and leading-edge proteins of analyzed pathways
Genes (9): ACTN4, ATP5MG, ATP5PF, CAND1, FMR1, KCNH5, LRP1, STIM1, STOM

Column: mmc2.xlsx-Figure_4-Unnamed_37
Caption: compared with APOE3 (Figure 3A). Leading-edge proteins for the analyzed pathways are listed in **Table S1**  Table S1. NES and leading-edge proteins of analyzed pathways
Genes (7): BAX, CALM3, FHL1, OPA1, PHB2, SLC30A9, VAMP7

Column: mmc2.xlsx-Figure_4-Unnamed_40
Caption: compared with APOE3 (Figure 3A). Leading-edge proteins for the analyzed pathways are listed in **Table S1**  Table S1. NES and leading-edge proteins of analyzed pathways
Genes (5): ATP6V1D, BAX, CALM3, LDLR, STK39

Column: mmc2.xlsx-Figure_4-Unnamed_43
Caption: compared with APOE3 (Figure 3A). Leading-edge proteins for the analyzed pathways are listed in **Table S1**  Table S1. NES and leading-edge proteins of analyzed pathways
Genes (6): CALM3, DYSF, FLNA, LASP1, NPC2, RACK1

Column: mmc2.xlsx-Figure_4-Unnamed_48
Caption: compared with APOE3 (Figure 3A). Leading-edge proteins for the analyzed pathways are listed in **Table S1**  Table S1. NES and leading-edge proteins of analyzed pathways
Genes (6): BOLA2, BTAF1, CALM3, CMC2, OPA1, PLCG1

Column: mmc2.xlsx-Figure_5-Unnamed_6
Caption: compared with APOE3 (Figure 3A). Leading-edge proteins for the analyzed pathways are listed in **Table S1**  Table S1. NES and leading-edge proteins of analyzed pathways
Genes (27): BRD4, CALM3, CDC42EP4, DDX3X, FSCN1, GBP1, GIPC1, GPX1, GSTO1, HMGB1, HMOX1, ICAM1, IRF3, MATR3, NAMPT, PSMD8, PSME2, PTPRK, RUNX1, SERPINE1, SNW1, STAT1, STK39, TLN1, TSC1, VPS18, VPS35

Column: mmc2.xlsx-Figure_5-Unnamed_8
Caption: compared with APOE3 (Figure 3A). Leading-edge proteins for the analyzed pathways are listed in **Table S1**  Table S1. NES and leading-edge proteins of analyzed pathways
Genes (28): ACTN4, ADAR, APOD, DDX3X, DUS3L, FLNB, FSCN1, G3BP1, GBP1, GSTO1, HDGF, HMGB1, HMOX1, IRF3, LDLR, MIF, MRE11, NAMPT, PAK2, PML, PSME1, PSME2, PSMF1, PTPRK, RHOA, SNX6, STAT1, TGM2

Column: mmc2.xlsx-Figure_5-Unnamed_10
Caption: compared with APOE3 (Figure 3A). Leading-edge proteins for the analyzed pathways are listed in **Table S1**  Table S1. NES and leading-edge proteins of analyzed pathways
Genes (29): ANXA1, CAV1, CD109, CD151, CD276, CDK5, CNOT7, DAB2, DNM2, ECM1, G3BP1, GPX1, HMGA2, IRF3, JAK1, MACF1, MATR3, PLD3, PML, PRDX2, PSME1, PSMF1, RALA, SERPINE1, SKP1, STAT1, TGM2, VAMP7, XRCC6

Column: mmc2.xlsx-Figure_5-Unnamed_11
Caption: compared with APOE3 (Figure 3A). Leading-edge proteins for the analyzed pathways are listed in **Table S1**  Table S1. NES and leading-edge proteins of analyzed pathways
Genes (35): ABCE1, AIMP1, ANXA1, APOL2, CD151, CD47, CPNE1, DHX9, DLG1, GBP1, GSTO1, HMGB1, ICAM1, IRF3, MATR3, MIF, OTUB1, PML, PRKDC, PSMF1, RAB21, RACK1, RAP1B, ROCK1, SNW1, SOX2, SP100, STAT1, STK39, STRAP, UBE2N, UFD1, VAMP7, VPS35, XRCC5

Column: mmc2.xlsx-Figure_5-Unnamed_15
Caption: compared with APOE3 (Figure 3A). Leading-edge proteins for the analyzed pathways are listed in **Table S1**  Table S1. NES and leading-edge proteins of analyzed pathways
Genes (27): ACSL1, ANXA1, BAX, CALR, CAV2, CDC37, CERS2, DSG2, GBP1, GPX1, GSTO1, ILK, LRP1, NFKB1, PCBP2, PDCD5, PPM1F, PSMD1, PSMD4, PSMD6, RBM14, RUNX1, STK24, UBE2N, VAMP7, XRCC6, ZYX

Column: mmc2.xlsx-Figure_5-Unnamed_16
Caption: compared with APOE3 (Figure 3A). Leading-edge proteins for the analyzed pathways are listed in **Table S1**  Table S1. NES and leading-edge proteins of analyzed pathways
Genes (21): ANXA2, APOL2, DHX9, HK1, HNRNPF, ICAM1, MYO1C, PAK2, PCBP2, PLD3, PSMD1, PSMD3, PSME1, PSME2, SHC1, STAT1, STK39, SYK, UFD1, XRCC6, ZYX

Column: mmc2.xlsx-Figure_5-Unnamed_21
Caption: compared with APOE3 (Figure 3A). Leading-edge proteins for the analyzed pathways are listed in **Table S1**  Table S1. NES and leading-edge proteins of analyzed pathways
Genes (19): ACTN4, ANXA1, CD47, CDC42, CDK5, DHX36, FAS, GRB2, HMGB2, LIMS1, NFKB1, PCBP2, PSMD5, PSMD6, PSMD7, PSME1, PSMF1, STK39, UBE3A

Column: mmc2.xlsx-Figure_5-Unnamed_22
Caption: compared with APOE3 (Figure 3A). Leading-edge proteins for the analyzed pathways are listed in **Table S1**  Table S1. NES and leading-edge proteins of analyzed pathways
Genes (17): ABCF1, ACTB, ANXA1, HK1, IRF3, LIMS1, MYH10, PLD3, PPM1F, PRDX2, PSMD4, PSME2, RACK1, RAP1B, RUNX1, SKP1, STAT2

Column: mmc2.xlsx-Figure_5-Unnamed_23
Caption: compared with APOE3 (Figure 3A). Leading-edge proteins for the analyzed pathways are listed in **Table S1**  Table S1. NES and leading-edge proteins of analyzed pathways
Genes (16): ACTG1, BRD4, C1QBP, CRKL, DHX9, ILK, NENF, NFKB1, PLD3, PSMD2, PSMD8, PSME1, PSME2, STIP1, XRCC6, ZYX

Column: mmc2.xlsx-Figure_5-Unnamed_28
Caption: compared with APOE3 (Figure 3A). Leading-edge proteins for the analyzed pathways are listed in **Table S1**  Table S1. NES and leading-edge proteins of analyzed pathways
Genes (15): ANXA1, ANXA2, C1QBP, CPNE1, CRK, CRKL, NFKB1, PSMD1, PSMD7, PSMF1, RAP1B, ROCK1, SP100, SYK, XRCC5

Column: mmc2.xlsx-Figure_5-Unnamed_31
Caption: compared with APOE3 (Figure 3A). Leading-edge proteins for the analyzed pathways are listed in **Table S1**  Table S1. NES and leading-edge proteins of analyzed pathways
Genes (15): ABCE1, ACTN4, APOD, ARPC2, CD276, GRB2, HMGB2, HNRNPF, PSMD2, PSMD4, PTX3, RACK1, RFTN1, UBE2K, UPF1

Column: mmc2.xlsx-Figure_5-Unnamed_32
Caption: compared with APOE3 (Figure 3A). Leading-edge proteins for the analyzed pathways are listed in **Table S1**  Table S1. NES and leading-edge proteins of analyzed pathways
Genes (13): ANXA2, ARPC4, CD276, CNOT7, EPHA2, FN1, GRB2, ILK, PLCG1, PSMD3, PSMF1, RAP1A, RUNX1

Column: mmc2.xlsx-Figure_5-Unnamed_37
Caption: compared with APOE3 (Figure 3A). Leading-edge proteins for the analyzed pathways are listed in **Table S1**  Table S1. NES and leading-edge proteins of analyzed pathways
Genes (12): ACTN4, DHX9, ERAP1, MESD, NFKB1, PSMD1, PSMD3, RACK1, RBM14, RFTN1, ROCK1, UBE2N

Column: mmc2.xlsx-Figure_5-Unnamed_38
Caption: compared with APOE3 (Figure 3A). Leading-edge proteins for the analyzed pathways are listed in **Table S1**  Table S1. NES and leading-edge proteins of analyzed pathways
Genes (12): ANXA1, ARPC4, CRKL, CSNK2B, DNM1L, MYO1C, NRCAM, PSMF1, RALA, STX4, TRAF6, XRCC5

Column: mmc2.xlsx-Figure_5-Unnamed_40
Caption: compared with APOE3 (Figure 3A). Leading-edge proteins for the analyzed pathways are listed in **Table S1**  Table S1. NES and leading-edge proteins of analyzed pathways
Genes (12): BAX, NRP2, PHB2, PIN1, PSMD1, PSMD2, PSPC1, RAP1B, RUNX1, SHC1, STAT1, STX8

Column: mmc2.xlsx-Figure_5-Unnamed_41
Caption: compared with APOE3 (Figure 3A). Leading-edge proteins for the analyzed pathways are listed in **Table S1**  Table S1. NES and leading-edge proteins of analyzed pathways
Genes (11): ACSL1, BAX, CD47, CRK, CRKL, EPHA2, NCAM1, PRKDC, PSMD5, PTK2, XRCC5

Column: mmc2.xlsx-Figure_5-Unnamed_42
Caption: compared with APOE3 (Figure 3A). Leading-edge proteins for the analyzed pathways are listed in **Table S1**  Table S1. NES and leading-edge proteins of analyzed pathways
Genes (9): CD47, DDX3X, FLNB, MYO1C, NFKB1, NONO, PSMD1, PSMD9, TLN1

Column: mmc2.xlsx-Figure_5-Unnamed_43
Caption: compared with APOE3 (Figure 3A). Leading-edge proteins for the analyzed pathways are listed in **Table S1**  Table S1. NES and leading-edge proteins of analyzed pathways
Genes (10): ARF6, CD47, CNN2, DBNL, DDOST, DDX3X, LIMS1, PDCD4, RBM14, RFTN1

Column: mmc2.xlsx-Figure_5-Unnamed_44
Caption: compared with APOE3 (Figure 3A). Leading-edge proteins for the analyzed pathways are listed in **Table S1**  Table S1. NES and leading-edge proteins of analyzed pathways
Genes (10): ABCE1, ARF1, CRKL, MAP1B, MUC19, PAFAH1B1, PSMD3, PTX3, RHOA, STAT1

Column: mmc2.xlsx-Figure_5-Unnamed_46
Caption: compared with APOE3 (Figure 3A). Leading-edge proteins for the analyzed pathways are listed in **Table S1**  Table S1. NES and leading-edge proteins of analyzed pathways
Genes (8): ANXA2, CD47, CRK, GRB2, LAMP1, NFKB1, PSMD3, PSMF1

Column: mmc2.xlsx-Figure_5-Unnamed_47
Caption: compared with APOE3 (Figure 3A). Leading-edge proteins for the analyzed pathways are listed in **Table S1**  Table S1. NES and leading-edge proteins of analyzed pathways
Genes (8): ACTN1, FN1, HMGB2, OPTN, PHPT1, RAC1, SYK, THY1

Column: mmc2.xlsx-Figure_5-Unnamed_48
Caption: compared with APOE3 (Figure 3A). Leading-edge proteins for the analyzed pathways are listed in **Table S1**  Table S1. NES and leading-edge proteins of analyzed pathways
Genes (10): CRK, HSPA9, ILK, LIMS1, PDCD4, PSMD3, PSMD8, TFRC, VASP, XRCC5

Column: mmc2.xlsx-Figure_5-Unnamed_49
Caption: compared with APOE3 (Figure 3A). Leading-edge proteins for the analyzed pathways are listed in **Table S1**  Table S1. NES and leading-edge proteins of analyzed pathways
Genes (8): ABCE1, ARPC2, PSMD7, PSMF1, PSPC1, STAT1, STAT3, XRCC6

Column: mmc2.xlsx-Figure_5-Unnamed_52
Caption: compared with APOE3 (Figure 3A). Leading-edge proteins for the analyzed pathways are listed in **Table S1**  Table S1. NES and leading-edge proteins of analyzed pathways
Genes (7): ARPC2, ARPC5, ASAH1, PSMD9, TFRC, TRIM28, UBE2K

Column: mmc2.xlsx-Figure_5-Unnamed_55
Caption: compared with APOE3 (Figure 3A). Leading-edge proteins for the analyzed pathways are listed in **Table S1**  Table S1. NES and leading-edge proteins of analyzed pathways
Genes (6): ACTN4, FN1, OPTN, RACK1, STAT2, UPF1

Column: mmc2.xlsx-Figure_5-Unnamed_56
Caption: compared with APOE3 (Figure 3A). Leading-edge proteins for the analyzed pathways are listed in **Table S1**  Table S1. NES and leading-edge proteins of analyzed pathways
Genes (6): CD44, CRKL, PSME1, PTPN2, STAT1, XRCC5

Column: mmc2.xlsx-Figure_5-Unnamed_57
Caption: compared with APOE3 (Figure 3A). Leading-edge proteins for the analyzed pathways are listed in **Table S1**  Table S1. NES and leading-edge proteins of analyzed pathways
Genes (6): BOLA2, PSMD6, RACK1, STAT2, XRCC5, YAP1

Column: mmc2.xlsx-Figure_5-Unnamed_60
Caption: compared with APOE3 (Figure 3A). Leading-edge proteins for the analyzed pathways are listed in **Table S1**  Table S1. NES and leading-edge proteins of analyzed pathways
Genes (6): ACSL4, HK2, HMGB2, LMNB1, SRPK1, XRCC5
